Paper: PMC10763087
Gene lists read by software from the paper's tables and supplementary files (Rummagene). Names were converted to human gene symbols, whatever the organism studied; row order is not kept.

Column: 12959_2023_575_MOESM1_ESM.docx-0-Node
Caption: P value less than e− 16. The top 10 hub genes were presented in **Supplementary Table**  Supplementary Material 1: Supplementary Table. The top 10 nodes of PPI network
Genes (10): ESR1, STAT3, JAK1, PIK3R1, SMAD5, CCND1, MAPK1, CREB1, HIF1A, BMPR2
